Paper: PMC4930668
Gene lists read by software from the paper's tables and supplementary files (Rummagene). Names were converted to human gene symbols, whatever the organism studied; row order is not kept.

Column: cln-71-06-325.nxml--Gene_symbol; cln-71-06-325.nxml--Gene
Caption: **Table 3**  Gene expression patterns in the glenohumeral capsules of patients with adhesive capsulitis and in controlsTGFβ1TGFβR1LOXPLOD1PLOD2COMPFN1TNCTNXB
Genes (7): PLOD2, COMP, PLOD1, TNXB, LOX, TNC, FN1
